Paper: PMC7710122
Gene lists read by software from the paper's tables and supplementary files (Rummagene). Names were converted to human gene symbols, whatever the organism studied; row order is not kept.

Column: JEV2-10-e12005-s008.xlsx-sheet-Gene_names
Caption: Supplementary information  Click here for additional data file
Genes (1507): S100A16, CST3, VDAC2, APH1A, PARP12, PYGB, RAB13, NASP, SNX5, TAF5, THOP1, TINAGL1, TMSB10, DNM2, STX3, CLCN7, ITGA6, CALCOCO2, AHSA1, ARF6, SRSF4, BRI3, RP2, BTN2A1, MSH6, ALDOA, GSTM5, YES1, HMGCS1, EIF2B5, KRT9, CUL4B, GAPVD1, PRNP, COPS3, PLCB3, BAG2, SCAMP1, BZW2, SMC4, SLC7A5, P3H1, PPP3R1, C12orf75, TSPAN14, MAP4K4, DDAH2, AP2A1, CORO7-PAM16, RAB6A, MYL6, SLC12A4, PRPSAP1, TNFRSF1A, RHEB, ARPC2, RAB22A, SRM, EEF1G, SDHA, UBE2N, DPP3, TES, PPT1, TM9SF3, CAP1, GCLM, ANXA4, ITGB4, IST1, MCM5, SLC17A5, EIF2B3, RPS3, ANXA3, PACSIN3, RPL35, PLS3, VRK1, PSMD13, LARS1, MSH2, ANP32A, IGFBP7, PSAT1, SRP68, ACP1, RAN, PCMT1, RTCB, IFIT1, UBE4A, CFL1, TMEM9, ATG3, SPRY2, EFNB2, ALDH7A1, S100A10, SEC23A, RAC1, TOLLIP, EVI2B, AASDHPPT, HSPG2, SEC24C, NUDCD1, CAPN7, HNRNPF, SFT2D2, TGM4, LIMA1, GFPT1, SCARB1, BASP1, MPZL1, SMC1A, PUF60, FKBP4, ATIC, GET4, MFSD8, MCTS1, ELP2, STK10, PRPS2, RHBDL2, STUB1, ROR1, PAF1, RFTN1, ARPC1B, FGD6, HUWE1, PTMS, SSB, GAS2L1, EIF4E, PSMD8, NDRG3, SCFD1, BZW1, YBX1, SBDS, RPS27, GMPS, CTNND1, SF3B6, UGCG, CASK, FDPS, PPID, CS, PDIA6, RACK1, STX10, ETF1, PICALM, PPP2R2A, SERINC1, SCAMP4, MAN2B1, LAMP1, DDB1, PLEC, GJA1, BCL2L12, GLIPR2, PTGFRN, VAMP3, NT5E, TCEA1, NOTCH2, APOD, EHD2, LANCL2, ZC3H7A, RPS16, BROX, HNRNPR, FKBP1A, TPR, METAP2, STK24, G6PD, NIBAN2, CYCS, GCN1, YTHDF3, SMARCA5, LDHA, CD59, EXOC7, EHD4, ANTXR2, ACTN4, PSMA6, KRT19, NMT1, PTPRF, TP53RK, PLXNB2, PTPRJ, HEXB, CTBP2, ATP13A3, CDC16, TSPAN9, RPS6, PFKL, UBR4, PTPRG, EPN3, TGM2, CLIC4, GOT2, TNPO3, AP2M1, MUC19, ECPAS, EFHD2, PCYT2, SMS, UBE2L3, SAE1, EIF4A1, FLNA, FUCA2, SRPK1, DIP2B, RPL7A, NUBP1, CCAR1, FMNL1, PSMD6, HSPA5, SCPEP1, SH3GLB2, HBEGF, TBCB, RPS15A, GOLGA7, BNIP3, CAPZA1, EIF5B, SLC2A6, ARHGAP5, APOB, LAMC1, ADSL, SCARB2, OPA1, IDI1, AP2B1, MDH1, UROD, UNC13D, PRKCA, ITGA5, S100A7, SDC4, HEBP1, S100A9, PDCD5, RPL32, GNAI3, SRI, CTSZ, TUBA4A, LMNB1, EZR, CLDND1, TPP2, HECTD1, VTA1, NRP1, CBX3, VPS28, CNP, ATP6V1H, BST2, POLR2B, GPS1, RNF114, ALCAM, PPAT, CORO1B, SMCHD1, PSME1, CLTC, PXDN, EBF2, ITGAV, MAP1B, RPL23A, SLC16A3, NPM1, F2RL1, ERP29, RABAC1, PSME3, NFXL1, SLC44A2, CSTA, IFNGR1, RAP1A, FUBP3, NCAPG, CD81, PLAU, SRP9, EIF3E, PLXNA1, PSMA2, PVR, MYBBP1A, RPS9, AIDA, VPS18, SLC2A1, NME1, NDRG1, TGFBR1, TRMT112, LUC7L3, EIF3F, STMN1, CSF1, ILF2, PLPP1, SLC39A6, IQGAP1, IPO7, RARS1, XRCC6, AP2A2, PSMD3, LPAR1, ATP2B1, PAICS, HMGN5, PLEKHB2, CDCP1, SLC7A1, COL18A1, CD320, BLMH, NOP58, TMSB4X, ACTG2, SLC39A1, NHERF2, NUCLEOLIN, HNRNPL, USP5, DNPEP, YWHAH, CMTM6, CALR, COPB1, SLC5A3, TIMP2, MCM6, NME1-NME2, NIF3L1, PDCD6IP, TMEM123, UPF1, GOLPH3, KLC2, USP8, HNRNPM, COLGALT1, SNX12, CAD, ACTR1A, PLP2, ITGA3, METTL14, SLK, TNPO2, MYOD1, GANAB, MCM7, KPNA2, MET, ANXA1, RRM1, OXSR1, NUDC, CHMP2A, HSPA9, TAOK1, PLOD3, PSMD12, PSMA3, RPL12, SEC22B, SEMA7A, NACA, MVP, PSMC3, TGFBR2, DYNLT1, H1-2, EIF3B, RCC2, PSMG2, DNAJC5, COL1A1, XPO7, REXO2, VAMP8, GNG7, MYOF, TK1, GIPC1, PPIB, TTYH3, HMGB2, POLR2A, FLNC, CBX5, ENO1, PCID2, STEAP3, EPHA2, FLOT2, UGDH, RPL10, CSE1L, NCAPH, EIF3C, DRG1, RAP1B, NOC2L, FLII, COL13A1, NEU1, SPTAN1, SPTBN1, MRTO4, EIF3I, PABPC1, ITGA1, CRIM1, EVA1A, DSP, EIF4A3, RPL14, CXCL8, CTNNB1, PTTG1IP, FAAP24, SRRM2, SRC, ITGB5, ARHGDIA, LNPEP, ATP6V1A, PPP1CC, RAB5C, GNA13, BLVRB, APRT, RPL22, NUP205, NDFIP1, TIMP1, PKP2, PLD3, PARVA, DCD, PPME1, ACTR2, MVB12A, TNPO1, DNAH10, TGOLN2, YIPF3, MARCKSL1, PKN1, GLRX3, USO1, NPC2, TCEAL3, RELA, TUBB6, SNRPD2, GGH, SFPQ, DCBLD2, CDC37, RDX, PPP2R1A, GOLGB1, PFN1, KIRREL1, MARCKS, PPA1, RCN1, TNIP1, TUBGCP3, RRAS, RBBP4, MKNK1, CDC23, COPG2, KHSRP, SAMHD1, MGAT3, SMC3, CTNNA1, ACTB, ADRM1, SLC30A1, RNF13, ATP6V0A1, DDX39A, PAK4, RPL34, GSTO1, HNRNPU, PEF1, DHX15, PCBP2, CD9, MYO1B, CD55, LGALS1, GOSR1, KPNA3, CIB1, GPRC5A, MTHFD1, GEMIN5, MYO1E, CD276, TUBB4B, PIP4P2, MAP2K1, KTN1, FTL, PKM, ST13, SRP72, PI4K2A, ZDHHC20, CCN2, LGALS3BP, RPL28, TTC38, PSMD4, CAT, ACAT1, SWAP70, BAIAP2, RHOG, TMEM109, EPS8L2, FARSA, HNRNPH1, STIP1, CPNE3, TYMS, SDCBP, PRDX1, SERBP1, TMED7, KRT1, RNF130, MTPN, TSPAN5, ANXA5, TRIM28, ABCC1, RPL4, EIF2S3, HLA-A, VEGFA, RTN3, VAT1, SUB1, YWHAE, RAB1B, MYO6, VIM, FABP5, MFGE8, IDH1, ATP1B3, DLG1, SHMT2, MITD1, SLC31A1, ORM2, PTPN23, HSPD1, PSMB7, OSBP, AXL, CCT7, SDC1, CLDN4, WDFY1, ORAI1, VCL, SOD1, PFKP, RPL7, IPO9, CPNE2, STXBP2, RPSA, RAB23, MSN, KLC1, ATP6V1B2, RAB9A, TMX3, RPL10A, EEF2, TOP2A, HRH1, TFRC, GTF2F1, FTH1, GNA11, CAB39, SLC3A2, PIP4P1, PGM1, ATXN10, GLG1, PPP1CA, HMGB1, LAPTM4A, SRSF2, LRRC8A, GAPDH, CNBP, TUBA1B, TSN, ITM2C, STAM, GNG12, EIF4G1, SLC1A5, LMNA, MAGOH, CHMP4B, HSPA4, EEA1, HLA-B, CYFIP1, TCP1, AP1G1, PODXL, WARS1, HPRT1, ARRDC3, HRAS, EIF1AY, NPLOC4, GNPDA1, USP14, PI4KA, VANGL1, SPRY4, ANP32B, PLPP3, TMEM248, ACOT7, EEF1E1, EIF3K, NCKAP1, CD99, CHORDC1, PTX3, ZC3HAV1L, INF2, FARP1, TBCD, PRKAR1A, ADAM17, PAPSS2, AGRN, GART, ARRDC1, ANXA7, APEH, CTPS1, RIC8A, RAB8B, IL6, PRMT1, PRDX4, COPS2, NAGK, FASN, FST, FAM3C, SAP18, RBBP7, PGK2, YARS1, SEC31A, SLC49A4, RRAS2, POLR1C, COL7A1, SSBP1, RAB21, FAM114A2, INSR, COL6A1, LIFR, ITGB6, PSMB2, UCHL3, ANXA11, CALML5, PTRH2, TMEM63B, EIF3M, FN1, NOP56, CLIC1, EHD1, RAB1A, CBR1, MYO1C, MYL12A, COPA, PDXK, ESD, YIPF4, PSME2, RALA, RPS27A, SCRIB, NDFIP2, PIP, CYRIB, TM4SF1, CXADR, SMIM7, NHERF1, STEAP1, HNRNPA2B1, GNS, UAP1, HSP90AA1, ACP2, PSMD1, CD82, TTYH2, TCOF1, AHCY, SERPINE1, TMEM59, HLA-C, VPS29, RAB32, TAGLN2, RPL6, RAB11A, CPOX, EIF2B4, SYPL1, PGAM1, SLC35B2, DNAJB6, PDIA3, CKAP4, HSPA6, CTDSP1, PABPC4, MACROH2A1, RPL3, HSP90B1, GSS, LDHB, NPM3, GSPT1, STAM2, EIF5, GNB1, GBA1, RHBDF2, F3, LSS, HINT1, ACLY, H4C1, CCT3, TSLIG3B, LRRC57, RNPEP, GSN, GNAI2, PSMC1, LAMB1, TGFBI, EIF2S1, PSMD2, EIF6, PSMA5, GNB2, SYNGR2, COL4A1, SVIP, ABCE1, PPIL1, NCAPD2, NEO1, TMED2, DYNC1H1, IGF2BP2, APP, PLPP2, ACADVL, SF3A2, STXBP3, ACO1, STRAP, RPS8, DNAJA1, EIF4A2, RANBP3, STX7, MOB1B, CANX, JAK1, CAPN1, CHMP5, SCRN1, CCT5, RAB5A, DDX3X, MELTF, PARP1, RPS5, PDIA4, TPT1, MCM3, CAV1, LSR, LYN, PLAUR, SLC15A4, DERA, PRPSAP2, NSF, NAE1, TM9SF4, MCM2, SF3A3, CCAR2, GDI1, SRP14, PPP2CB, ANXA8L1, TARS1, SCAMP2, EPB41L2, SCAMP3, RPA1, CD274, PLSCR1, NAP1L4, PTMA, CHMP1A, HSPA1B, IMPDH2, CAND1, STK38, NCBP1, EFTUD2, RPL35A, ANLN, TUBB3, TKT, DARS1, RPS11, ANKFY1, PSMB8, ALDH9A1, PCDHGB4, SEC13, EGFR, UBE3C, NPEPPS, PTPN1, PRDX5, CHMP2B, WWP2, UBA6, DSG1, HNRNPDL, B2M, KPNB1, GBE1, PELO, VPS25, NAMPT, MDH2, ARL8B, TSPAN4, C5orf15, DNAJC7, RPL18, CCT6A, PSMA7, RPL29, ARF1, PEBP1, PSMB4, ZC3HAV1, TOE1, HMGA1, BAG3, AP3B1, LRP10, SNX2, LRBA, USP9X, UBA1, PCBP1, LARP1, MFSD1, SLC4A2, TPI1, VPS51, PGD, S100A13, TALDO1, RCC1, CDC42, STMN2, NONO, IGFBP4, PEDS1-UBE2V1, CALU, CTSD, VAMP4, PAFAH1B1, PSMD11, CACYBP, MBP, PPP1CB, ATL3, CFAP20, TDRD15, ADAM9, TNFRSF10D, NAA15, PTBP1, CEP55, COL4A2, BSG, TMEM106B, COL12A1, IPO4, LAPTM4B, SPAG9, GPR68, VTI1B, PSMC2, DDX39B, PITPNB, SERINC3, PPP6R3, TACSTD2, ARPC3, ATP1B1, XPO5, GLIPR1, ITGB1, DDX6, SQSTM1, NSUN2, FEN1, RALB, PRKDC, PGK1, TARDBP, VAPA, SUPT16H, LRP12, FN3KRP, SMU1, SUMO3, H3-7, DNAAF5, GDI2, GLO1, MAPK14, TPM2, RO60, GPI, SLC43A3, HEG1, NEDD4L, MT2A, FH, ANO6, ROCK1, RAP2B, SMC2, TXN, PA2G4, CMPK1, GNB1L, TXNL1, SLC39A14, SNRNP200, CYP1B1, RPS20, DOCK7, IGBP1, IWS1, PRKCSH, ACTN1, CAPNS1, HNRNPC, CLU, TOP1, COPG1, TNC, RPL18A, ITGA2, BLVRA, RFX7, C3, VAV2, H2AZ2, RAB18, TUBB2A, PSMC4, FLNB, FUS, PTPN11, EIF3L, TPD52L2, SNX3, LAPTM5, GYS1, EXOC4, NTMT1, CNDP2, DPYSL2, RTN4, PPP2R5E, NOP2, HDGF, NUMB, GSTP1, SLC20A1, LOXL2, SLC16A7, VPS26A, FAH, DAG1, NPC1L1, ARHGAP1, NECTIN2, NCSTN, CARS1, LDLR, TFG, IPO11, IARS1, ANXA6, GNPNAT1, NUCKS1, SPNS1, UBE2M, GSR, NELFB, ZYX, ATP5F1A, ATP6V0A4, RNH1, KIF11, PSMD14, GLB1, EPRS1, ANXA2, PSMB1, KPNA4, RPS2, IGF2R, SRSF1, PSMD5, HMGN2, S100A11, VASP, PTGR1, HNRNPD, NAP1L1, DOCK9, IRGQ, EIF4B, EIF3A, RANBP1, TM9SF2, CIC, GNAS, ADK, H1-4, GOT1, FERMT2, IPO5, TPM4, DDX21, ATRN, PGM2, EIF3G, DYNC1LI2, NRDC, CUL4A, TMBIM1, CPSF1, ACTG1, ACTL6A, SHISA2, UNC45A, PLCG1, QSOX1, ITM2B, MAPRE1, UBE2K, MEAK7, CAST, RPLP0, ARCN1, PTP4A1, PRSS23, ALB, HSP90AB1, RUVBL1, BAX, CNN3, DCTN4, TPM3, RPL13, COTL1, METAP1, RPS14, PPIA, ECE1, AHNAK, LAMTOR4, PXK, IDH2, M6PR, GNAQ, PRPF19, RAB2A, TBCA, CD63, SLC6A6, IFIT5, DNAJB1, GRN, HYOU1, ENPP1, FAM120A, APEX1, MINK1, LRPPRC, CDC50A, IQGAP3, KPNA6, ELOA2, HNRNPK, PYGL, HSPH1, BCLAF1, CYB5B, HNRNPAB, FNDC3B, NIBAN1, ESAM, TSPAN6, CD44, RHOA, RRBP1, PGM3, TSG101, SEH1L, CAPN2, RAB5B, GNB4, STARD3NL, ANTXR1, GPR107, SMURF2, TXNDC5, GNG5, TFPI, UMAD1, LTA4H, CERK, DHX29, OPHN1, COPS4, LCN2, DNMT1, VPS37B, PSMC6, TTLL12, RAB10, CYSTM1, PTPRK, NUMA1, PTPRM, TRIM47, CORO1C, MAPK1, LRRFIP1, OTUB1, RAB35, RPL15, TRIM25, CALM2, RPL8, MDK, GGCT, PEPD, CD151, BANF1, LRP1, PSMA1, MAP3K21, F2R, RAB12, C19orf33, JTB, PDCD10, ILF3, CDK6, IFI16, XPO4, PCNA, NAA50, CDK2, PRDX6, CSRP1, SLC39A10, ERBIN, DDX5, DDX17, SLC7A2, LAMA5, NANS, PARK7, SEC23B, CCT4, IFIT3, STX6, CPNE1, RPL17, TMEM87B, PPM1G, YWHAQ, RPS25, SET, IPO8, OTUD3, PSAP, EPHB4, SND1, PRPF4, FIS1, CCT8, CMBL, OAT, ARHGDIB, BUB3, GLUD2, SF3A1, MGST1, WASF2, AHCYL1, TXNRD1, SMCO1, ABCF1, EXT2, TUBB, NPC1, NUDT5, RPS3A, HEXA, GNAI1, RPS18, VCP, FSTL1, PACSIN2, EIF5A, RPL9, TMED4, COG1, CEMIP, RHOC, CORO2A, OSMR, CCT2, PRCP, EEF1D, GALE, OLA1, EIF3D, DSG2, L1CAM, BCAP31, GBF1, DIAPH1, RNF149, SLC35F6, ARF4, HSD17B11, STX4, EXOC2, SRRT, ABCF2, CYBRD1, H2BC15, SF3B1, ATP1A1, SF3B3, EXOSC6, SKP1, HNRNPUL1, APLP2, VARS1, ACSL4, CAPRIN1, RRAGC, SFN, RAB14, MID1, YWHAG, KARS1, SAAL1, EIF4G2, ACTR3, IGSF8, ELOC, ATP2C1, PREP, SSRP1, NAA10, ITCH, RPL27A, ERH, MYH9, CYB5R3, CIAO1, EIF3H, YIPF6, RAP2A, GSTM3, WDR1, ARPC4-TTLL3, RAD50, PLAT, FSCN1, DKC1, DDX11, FAS, SLC29A1, SLC2A3, LASP1, SLC43A1, RAB8A, MYH10, YWHAB, PACS1, NUB1, SLC12A2, XPO1, FAM234A, THBS1, RPL24, CTSA, XRCC5, RFC3, SLC44A1, PLAA, EIF2S2, SUGT1, FBXO3, TBC1D10B, HPCAL1, TLN1, SNX17, DYNC1LI1, ZRANB2, RPL5, PSMB6, PSMD7, KIF5B, LRRC8C, HNRNPA3, JUP, DYNLL2, CPNE8, MTA2, EPHB2, RPL19, UACA, RANGAP1, CCDC73, PSMB5, YWHAZ, TMEM33, PSMA4, ARL2, DEK, VAMP7, DNAH12, DNAJA2, CSDE1, HNRNPA1, ASNS, AKR1B1, CROCC, CTSB, TNFRSF10B, RAB7A, HGS, SNAP23, RBMX, ARHGEF1, S100A6, VPS35, CLUH, ATP11A, GMDS, ACSS2, RELL1, UPP1, FUBP1, CAPG, PSMC5, FARSB, RAB34, SGTA, AP3D1, KIDINS220, PSMB3, SNRNP40, COPB2, NUP93, PPP2R5D, LAMP2, RUVBL2, ANP32E, CD46, EIF2B2, TWF1, ATP2B4, ICAM1, LIN7C, DSTN, DHX9, YIF1B, ADAM10, ABI1, ARPC5, SLC38A2, RPS28, IL6ST, ROCK2, LAP3, MVB12B, RPS4X, PRPF8, SLC38A1, ABCC4, HMGN1, LUC7L, LTF, TM7SF3, FLOT1, CCN1, SCYL1, GOLIM4, STXBP1, HDAC2, HSPA8, MBOAT7, MUC16, RPS23, PRDX2, HSPE1, NCS1, EDIL3, PPA2, RPLP2, ALDOC, P4HB, EHBP1L1, ZGRF1, TSPAN3
